Paper: PMC8426439
Source: Rummagene, which extracts columns of genes from supplementary tables. Genes are given as human symbols even where the study used another organism, and not in the table's order.

Column: Table_1.docx-1-Genes_upregulated_in_LCs_after_stimulation_with_TNF-α
Caption: used DESeq2 on RStudio to compute the differential gene expression for both data series (**Supplementary Table S1**)  Click here for additional data file
Genes (8): ADM CCL1 CCL17 CCL19 CCL2 CCL20 CXCL2 IL26

Column: Table_1.docx-3-Genes_encoding_antimicrobial_proteins_identified_in_literature
Caption: used DESeq2 on RStudio to compute the differential gene expression for both data series (**Supplementary Table S1**)  Click here for additional data file
Genes (9): CAMP CCL1 CCL22 CXCL10 CXCL11 CXCL2 CXCL9 NPY POMC

Column: Table_1.docx-4-Genes
Caption: used DESeq2 on RStudio to compute the differential gene expression for both data series (**Supplementary Table S1**)  Click here for additional data file
Genes (22): ADM B2M CAMP CCL1 CCL17 CCL20 CCL22 CXCL10 CXCL11 CXCL14 CXCL2 CXCL9 DEFB1 DEFB103A FURIN IL26 LEAP2 POMC RARRES2 SAA2 SNCA TAC1
